Paper: PMC7765409
Source: Rummagene, which extracts columns of genes from supplementary tables. Genes are given as human symbols even where the study used another organism, and not in the table's order.

Column: ijms-21-09557.nxml--Gene
Caption: of group means with the Tukey’s multiple comparison tests. Primers used are listed in **Table 1**  Genes used in the RT-qPCR analysis and their corresponding TaqMan gene expression assay IDsCDK2CDK4CEBPACEBPBDGAT2EP300
Genes (6): CDK2 CDK4 CEBPA CEBPB DGAT2 EP300
